Source: Rummagene, which extracts columns of genes from supplementary tables. Genes are given as human symbols even where the study used another organism, and not in the table's order.

Genes (19): BRD4, NAA50, TAF1, KMT2A, ARID1B, MED13L, TAF6, USP7, AFF4, ZMYND11, SETD5, CSNK1G1, PHIP, DDX23, EP300, CREBBP, SMARCB1, PDGFRB, ANKRD11
Column: Table_1.XLSX-Tabelle1-Supplementary_Table_1_Clinical_features_of_CdLS-patients_with_mutations_in_non-cohesin_genes
Caption: features. A detailed list of the clinical features of each individual is available in **Supplementary Table 1**  Click here for additional data file

Paper: PMC8603810
